Paper: PMC5931252
Source: Rummagene, which extracts columns of genes from supplementary tables. Genes are given as human symbols even where the study used another organism, and not in the table's order.

Column: ganc-09-053.nxml--Unnamed_0
Caption: colorectal cancer, MSS-specific tumors, and MSI-specific tumors. For overall colorectal cancer, 110 of the 1**2**  Differentially expressed mRNAs with a fold change (FC) >1.50 or <0.67 and adjusted p-value <0.05GeneANAPC11ANAPC132ANAPC71BUB1BUB1BBUB31CCNA2CCNB1CCNB2CCND1CCND2CCNE1CDC14ACDC161CDC20CDC25ACDC25BCDC25CCDC45CDC6CDC7CDK1CDK2CDK4CDK6CDK7CDKN1C1CDKN2BCHEK1DBF4E2F1E2F31E2F51ESPL1HDAC2MAD2L1MAD2L2MCM2MCM3MCM4MCM53MCM6MCM7MDM23MYCORC1ORC51ORC6PCNAPKMYT1PRKDCPTTG1RAD21RB11RBL1SKP2SMC1ASMC1B1SMC3TFDP1TGFB21TP53TTKWEE13WEE2YWHAB1YWHAE1YWHAGYWHAHYWHAQ
Genes (54): ANAPC11, BUB1, BUB1B, CCNA2, CCNB1, CCNB2, CCND1, CCND2, CCNE1, CDC14A, CDC20, CDC25A, CDC25B, CDC25C, CDC45, CDC6, CDC7, CDK1, CDK2, CDK4, CDK6, CDK7, CDKN2B, CHEK1, DBF4, E2F1, ESPL1, HDAC2, MAD2L1, MAD2L2, MCM2, MCM3, MCM4, MCM6, MCM7, MYC, ORC1, ORC6, PCNA, PKMYT1, PRKDC, PTTG1, RAD21, RBL1, SKP2, SMC1A, SMC3, TFDP1, TP53, TTK, WEE2, YWHAG, YWHAH, YWHAQ
